Gene lists read by software from the paper's tables and supplementary files (Rummagene). Names were converted to human gene symbols, whatever the organism studied; row order is not kept.

Genes (12): MGAT3, TNFRSF1B, IRAK1, PTGS2, CXCL2, STAT5B, GADD45B, STAT1, TNFRSF1A, CD40, TLR7, TLR8
Column: Table_1.XLSX-s1-Unnamed_1
Caption: showed a significant alteration in gene expression in cells from AD patients (Supplementary Table **S1**)  Click here for additional data file

Genes (35): CCR5, TNFRSF10B, IL1RN, CASP1, CXCL8, CARD11, RAF1, CXCL1, TLR5, NFKBIE, TNFSF10, ICAM1, MGAT3, RHOA, MMP9, MALT1, TLR4, TNFRSF1B, FOS, GADD45B, TLR8, STAT5B, VDR, CCL2, TLR7, TP53, HMOX1, CSF1, PTGS2, IRAK2, MAP2K6, MYC, CD83, ELK1, CD27
Column: Table_1.XLSX-s2-Unnamed_1
Caption: showed a significant alteration in gene expression in cells from AD patients (Supplementary Table **S1**)  Click here for additional data file

Genes (39): MYC, TLR6, GADD45B, IRAK2, ELK1, ICAM1, LTBR, MGAT3, IKBKG, BACE1, TLR3, TICAM1, VDR, CD69, XIAP, NFKBIE, VCAM1, CD27, MALT1, REL, EGR1, IFNA1, TNFAIP3, BIRC3, TLR9, RELB, MMP9, PLAU, TNFRSF10B, SOD2, TRADD, TNFRSF1A, IRAK1, NFKB2, TNFRSF1B, CHUK, IL1RN, CXCL1, TNFSF14
Column: fphar-09-01404.nxml--Genes
Caption: Compared to untreated PBMC cells of AD patients, mRNA expression of 1**2**  Statistically significant differentially expressed mRNAs in PBMCs from AD patients, compared to controlsIFNA1TNFSF14IL1RNICAM1RELBIRAK1TRADDLTBRNFKB2IRAK2PLAUVCAM1TICAM1NFKBIEMMP9TLR9TNFRSF1ATNFAIP3IKBKGCXCL1TNFRSF10BGADD45BSOD2VDRELK1MGAT3XIAPEGR1TLR6TNFRSF1BRELMYCCD69BIRC3CD27MALT1CHUKBACE1TLR3NFKB

Paper: PMC6287206
